Paper: PMC8760900
Gene lists read by software from the paper's tables and supplementary files (Rummagene). Names were converted to human gene symbols, whatever the organism studied; row order is not kept.

Column: vdab182_suppl_supplementary_table_s1.xlsx-Master-Gene
Caption: tumor characteristics, details of molecular alterations, and survival status and intervals, are available in **Supplementary Table 1**  Click here for additional data file
Genes (24): DDX3X, NRAS, PTCH1, MYCN, PTEN, NF1, CDKN2A, IDH2, PIK3CA, TERT, BRAF, MET, MYC, CIC, TP53, CTNNB1, FUBP1, RB1, SETD2, CDK6, IDH1, NF2, KRAS, ATRX

Column: vdab182_suppl_supplementary_table_s1.xlsx-Sequencing-Gene
Caption: tumor characteristics, details of molecular alterations, and survival status and intervals, are available in **Supplementary Table 1**  Click here for additional data file
Genes (13): NRAS, BRAF, MET, PIK3CA, IDH2, TP53, IDH1, ATRX, RB1, TERT, NF1, PTEN, SETD2

Column: vdab182_suppl_supplementary_table_s1.xlsx-Copy_Number-Gene
Caption: tumor characteristics, details of molecular alterations, and survival status and intervals, are available in **Supplementary Table 1**  Click here for additional data file
Genes (17): MYC, ATRX, KRAS, TP53, NF2, MET, PTEN, RB1, PTCH1, CDKN2A, SETD2, MYCN, FUBP1, CTNNB1, CDK6, DDX3X, CIC

Column: vdab182_suppl_supplementary_table_s1.xlsx-Additional_Tested_Specimens-Unnamed_9
Caption: tumor characteristics, details of molecular alterations, and survival status and intervals, are available in **Supplementary Table 1**  Click here for additional data file
Genes (10): RB1, PTEN, CDKN2A, PIK3CA, IDH1, CIC, ATRX, DDX3X, IDH2, TP53

Column: vdab182_suppl_supplementary_data_s1.docx-0-Mutations_and_Copy_Number_Variations
Caption: between 2015 and 2019. Details on the GlioSeq panel can be found in the **Supplementary Methods**  Click here for additional data file
Genes (5): PTEN, IDH1, MYCN, CTNNB1, AKT1

Column: vdab182_suppl_supplementary_data_s1.docx-0-Mutations_and_Copy_Number_Variations_1
Caption: between 2015 and 2019. Details on the GlioSeq panel can be found in the **Supplementary Methods**  Click here for additional data file
Genes (5): RB1, IDH2, DDX3X, NF1, ATRX

Column: vdab182_suppl_supplementary_data_s1.docx-0-Mutations_and_Copy_Number_Variations_2
Caption: between 2015 and 2019. Details on the GlioSeq panel can be found in the **Supplementary Methods**  Click here for additional data file
Genes (5): BRAF, SETD2, EGFR, KLF4, NF2

Column: vdab182_suppl_supplementary_data_s1.docx-0-Mutations_and_Copy_Number_Variations_3
Caption: between 2015 and 2019. Details on the GlioSeq panel can be found in the **Supplementary Methods**  Click here for additional data file
Genes (5): FUBP1, KRAS, SMO, NRAS, CDK6

Column: vdab182_suppl_supplementary_data_s1.docx-0-Mutations_and_Copy_Number_Variations_4
Caption: between 2015 and 2019. Details on the GlioSeq panel can be found in the **Supplementary Methods**  Click here for additional data file
Genes (5): MET, CDKN2A, PIK3CA, H3-3A, TERT

Column: vdab182_suppl_supplementary_data_s1.docx-0-Mutations_and_Copy_Number_Variations_5
Caption: between 2015 and 2019. Details on the GlioSeq panel can be found in the **Supplementary Methods**  Click here for additional data file
Genes (5): HRAS, CIC, TP53, MYC, PTCH1
